Paper: PMC3663715
Gene lists read by software from the paper's tables and supplementary files (Rummagene). Names were converted to human gene symbols, whatever the organism studied; row order is not kept.

Column: 1471-2105-14-97.nxml--siRNA_name; 1471-2105-14-97.nxml--siRNA
Caption: and b, and x0, the estimated initial value of x, are shown in Table **3**  Estimated model parametersNegACDKIFPLKVHPHPMP
Genes (5): PLK1 HP DUSP28 PPP1CB ACD
